Paper: PMC8665859
Source: Rummagene, which extracts columns of genes from supplementary tables. Genes are given as human symbols even where the study used another organism, and not in the table's order.

Column: 13072_2021_428_MOESM1_ESM.xls-COVID_SEX_LUNG_All-gene; 13072_2021_428_MOESM1_ESM.xls-COVID_SEX_LUNG_All-gene_60-69
Caption: genes of interest were identified [374 autosomal genes, 24 X linked genes (Additional file **1**]  Additional file 1: Table S1. List of candidate genes examined in the current study. Table S2. Results obtained from the sex-based expression analysis performed on the autosomal genes (segregated by tissues). Table S3. Results obtained from the sex-based expression analysis performed on the X-linked genes (segregated by tissues). Table S4. Results obtained from the sex-based DNA methylation analysis performed on the autosomal genes (segregated by tissues). Table S5. Results obtained from the sex-based DNA methylation analysis performed on the X-linked genes (segregated by tissues). Table S6. Results obtained from the exposure-based DNA methylation analysis performed on the autosomal genes (segregated by tissues)
Genes (403): AAR2 AASS AATF ABCC1 ACAD9 ACADM ACE2 ACSL3 ADAM17 ADAM9 ADAMTS1 AGPS AKAP8 AKAP8L AKAP9 ALG11 ALG5 ALG8 ANO6 AP2A2 AP2M1 AP3B1 ARF6 ARFGEF2 ARL6IP6 ARRB2 ASCL2 ATE1 ATP13A3 ATP1B1 ATP5MG ATP6AP1 ATP6V1A BAG5 BCKDK BCS1L BRD2 BRD4 BZW2 C1orf50 CA5B CADM1 CCDC86 CCL2 CD300A CD99 CDK5RAP2 CEACAM6 CEACAM8 CENPF CEP112 CEP135 CEP250 CEP350 CEP43 CEP68 CHMP2A CHPF CHPF2 CISD3 CIT CLCC1 CLIP4 CNTRL COL6A1 COLGALT1 COMT COQ8B CPQ CRTC3 CSDE1 CSNK2A2 CSNK2B CTSB CTSG CTSL CUL2 CWC27 CXCL1 CYB5B CYB5R3 DACT1 DCAF7 DCAKD DCTPP1 DDX10 DDX21 DDX3X DDX3Y DEFA1 DEFA1B DEFA3 DEFA4 DISC1 DNAJC11 DNAJC19 DNMT1 DPH5 DPY19L1 ECSIT EDAR EDEM3 EIF1AX EIF1AY EIF4E2 EIF4H ELANE ELOB ELOC EMC1 ERC1 ERCC6L ERGIC1 ERLEC1 ERMP1 ERO1B ERP44 ETFA EXOSC2 EXOSC3 EXOSC5 EXOSC8 F2RL1 FAM162A FAM8A1 FAR2 FASTKD5 FBLN5 FBN1 FBN2 FBXL12 FGF9 FKBP10 FKBP15 FKBP7 FOXRED2 FTH1 FUNDC1 FYCO1 G3BP1 G3BP2 GARRE1 GCC1 GCC2 GDF15 GFER GGCX GGH GHITM GIGYF2 GLA GNB1 GNG5 GOLGA2 GOLGA3 GOLGA7 GOLGB1 GORASP1 GPAA1 GPX1 GRIPAP1 GRPEL1 GTF2F2 HDAC2 HEATR3 HECTD1 HELB HMOX1 HOOK1 HS2ST1 HS6ST2 HSBP1 HYOU1 IDE IL17RA IL6 IMPDH2 INHBE INTS4 ITGB1 JAKMIP1 KDM5D LARP1 LARP4B LARP7 LGALS1 LMAN2 LOX MAL MAN1C1 MAP7D1 MARK1 MARK2 MARK3 MAT2B MDN1 MED11 MEPCE MFGE8 MIB1 MIPOL1 MOGS MOV10 MPHOSPH10 MPO MRPS2 MRPS25 MRPS27 MRPS5 MS4A1 MTARC1 MTCH1 MYCBP2 NARS2 NAT14 NDFIP2 NDRG1 NDUFAF1 NDUFAF2 NDUFB9 NEK9 NEU1 NFKBID NGDN NGLY1 NHERF1 NIN NINL NKRF NLRP2 NLRX1 NOL10 NPAT NPC2 NPTX1 NSD2 NUP210 NUP214 NUP54 NUP58 NUP62 NUP88 NUP98 NUTF2 OS9 PABPC1 PABPC4 PAG1 PCNT PCSK6 PDE4DIP PDZD11 PIGO PIGS PITRM1 PKP2 PLAT PLD3 PLEKHA5 PLEKHF2 PLOD2 PMPCA PMPCB POFUT1 POGLUT2 POGLUT3 POLA1 POLA2 POR PPIL3 PPT1 PRIM1 PRIM2 PRKACA PRKAR2A PRKAR2B PRRC2B PSMD8 PTBP2 PTGES2 PUSL1 PVR QSOX2 RAB10 RAB14 RAB18 RAB1A RAB2A RAB5C RAB7A RAB8A RAE1 RALA RAP1GDS1 RBM28 RBM41 RBX1 RDX REEP5 REEP6 RETREG3 RHOA RIPK1 RNF41 RPL36 RPS4X RPS4Y1 RRP9 RTN4 SAAL1 SBNO1 SCAP SCARB1 SCCPDH SDF2 SELENOS SEPSECS SIGMAR1 SIL1 SIRT5 SLAMF6 SLC25A21 SLC27A2 SLC30A6 SLC30A7 SLC30A9 SLC44A2 SLU7 SMC1A SMOC1 SNIP1 SOCS2 SPART SRP19 SRP54 SRP72 STATH STC2 STOM STOML2 SUN2 TAPT1 TARS2 TBCA TBK1 TBKBP1 TCF12 TESC THTPA TIMM10 TIMM10B TIMM29 TIMM8B TIMM9 TLE1 TLE3 TLE5 TLR7 TLR8 TM2D3 TMED5 TMEM39B TMEM97 TMPRSS2 TMSB4Y TOMM70 TOR1A TOR1AIP1 TRAF5 TRIM59 TRMT1 TSLIG3A TUBGCP2 TUBGCP3 TYSND1 UBA1 UBAP2 UBAP2L UBXN8 UGGT2 UPF1 USP13 USP54 USP9X USP9Y UTY VENTX VPS11 VPS39 WASHC4 WFS1 YIF1A ZBED1 ZC3H18 ZC3H7A ZDHHC5 ZFX ZFY ZNF318 ZNF366 ZNF503 ZRSR2 ZYG11B

Column: 13072_2021_428_MOESM1_ESM.xls-COVID_SEX_LUNG_All-Gene; 13072_2021_428_MOESM1_ESM.xls-Supplementary_Table_1-List_of_candidate_genes_examined_in_the_current_study
Genes (393): AAR2 AASS AATF ABCC1 ACAD9 ACADM ACE2 ACSL3 ADAM17 ADAM9 ADAMTS1 AGPS AKAP8 AKAP8L AKAP9 ALG11 ALG5 ALG8 ANO6 AP2A2 AP2M1 AP3B1 ARF6 ARFGEF2 ARL6IP6 ARRB2 ASCL2 ATE1 ATP13A3 ATP1B1 ATP5MG ATP6AP1 ATP6V1A BAG5 BCKDK BCS1L BRD2 BRD4 BZW2 C1orf50 CA5B CADM1 CCDC86 CCL2 CD300A CDK5RAP2 CEACAM6 CEACAM8 CENPF CEP112 CEP135 CEP250 CEP350 CEP43 CEP68 CHMP2A CHPF CHPF2 CISD3 CIT CLCC1 CLIP4 CNTRL COL6A1 COLGALT1 COMT COQ8B CPQ CRTC3 CSDE1 CSNK2A2 CSNK2B CTSB CTSG CTSL CUL2 CWC27 CXCL1 CYB5B CYB5R3 DACT1 DCAF7 DCAKD DCTPP1 DDX10 DDX21 DDX3X DEFA1 DEFA1B DEFA3 DEFA4 DISC1 DNAJC11 DNAJC19 DNMT1 DPH5 DPY19L1 ECSIT EDAR EDEM3 EIF1AX EIF4E2 EIF4H ELANE ELOB ELOC EMC1 ERC1 ERCC6L ERGIC1 ERLEC1 ERMP1 ERO1B ERP44 ETFA EXOSC2 EXOSC3 EXOSC5 EXOSC8 F2RL1 FAM162A FAM8A1 FAR2 FASTKD5 FBLN5 FBN1 FBN2 FBXL12 FGF9 FKBP10 FKBP15 FKBP7 FOXRED2 FTH1 FUNDC1 FYCO1 G3BP1 G3BP2 GARRE1 GCC1 GCC2 GDF15 GFER GGCX GGH GHITM GIGYF2 GLA GNB1 GNG5 GOLGA2 GOLGA3 GOLGA7 GOLGB1 GORASP1 GPAA1 GPX1 GRIPAP1 GRPEL1 GTF2F2 HDAC2 HEATR3 HECTD1 HELB HMOX1 HOOK1 HS2ST1 HS6ST2 HSBP1 HYOU1 IDE IL17RA IL6 IMPDH2 INHBE INTS4 ITGB1 JAKMIP1 LARP1 LARP4B LARP7 LGALS1 LMAN2 LOX MAL MAN1C1 MAP7D1 MARK1 MARK2 MARK3 MAT2B MDN1 MED11 MEPCE MFGE8 MIB1 MIPOL1 MOGS MOV10 MPHOSPH10 MPO MRPS2 MRPS25 MRPS27 MRPS5 MS4A1 MTARC1 MTCH1 MYCBP2 NARS2 NAT14 NDFIP2 NDRG1 NDUFAF1 NDUFAF2 NDUFB9 NEK9 NEU1 NFKBID NGDN NGLY1 NHERF1 NIN NINL NKRF NLRP2 NLRX1 NOL10 NPAT NPC2 NPTX1 NSD2 NUP210 NUP214 NUP54 NUP58 NUP62 NUP88 NUP98 NUTF2 OS9 PABPC1 PABPC4 PAG1 PCNT PCSK6 PDE4DIP PDZD11 PIGO PIGS PITRM1 PKP2 PLAT PLD3 PLEKHA5 PLEKHF2 PLOD2 PMPCA PMPCB POFUT1 POGLUT2 POGLUT3 POLA1 POLA2 POR PPIL3 PPT1 PRIM1 PRIM2 PRKACA PRKAR2A PRKAR2B PRRC2B PSMD8 PTBP2 PTGES2 PUSL1 PVR QSOX2 RAB10 RAB14 RAB18 RAB1A RAB2A RAB5C RAB7A RAB8A RAE1 RALA RAP1GDS1 RBM28 RBM41 RBX1 RDX REEP5 REEP6 RETREG3 RHOA RIPK1 RNF41 RPL36 RPS4X RRP9 RTN4 SAAL1 SBNO1 SCAP SCARB1 SCCPDH SDF2 SELENOS SEPSECS SIGMAR1 SIL1 SIRT5 SLAMF6 SLC25A21 SLC27A2 SLC30A6 SLC30A7 SLC30A9 SLC44A2 SLU7 SMC1A SMOC1 SNIP1 SOCS2 SPART SRP19 SRP54 SRP72 STATH STC2 STOM STOML2 SUN2 TAPT1 TARS2 TBCA TBK1 TBKBP1 TCF12 TESC THTPA TIMM10 TIMM10B TIMM29 TIMM8B TIMM9 TLE1 TLE3 TLE5 TLR7 TLR8 TM2D3 TMED5 TMEM39B TMEM97 TMPRSS2 TOMM70 TOR1A TOR1AIP1 TRAF5 TRIM59 TRMT1 TSLIG3A TUBGCP2 TUBGCP3 TYSND1 UBA1 UBAP2 UBAP2L UBXN8 UGGT2 UPF1 USP13 USP54 USP9X VENTX VPS11 VPS39 WASHC4 WFS1 YIF1A ZC3H18 ZC3H7A ZDHHC5 ZFX ZNF318 ZNF366 ZNF503 ZRSR2 ZYG11B

Column: 13072_2021_428_MOESM1_ESM.xls-COVID_SEX_LUNG_All-Alias
Genes (7): ATP5MG CEP43 POGLUT2 POGLUT3 RETREG3 SPART TLE5

Column: 13072_2021_428_MOESM1_ESM.xls-Supplementary_Table_2-Table_S2
Genes (371): AAR2 AASS AATF ABCC1 ACAD9 ACADM ACSL3 ADAM17 ADAM9 ADAMTS1 AGPS AKAP8 AKAP8L AKAP9 ALG11 ALG5 ALG8 ANO6 AP2A2 AP2M1 AP3B1 ARF6 ARFGEF2 ARL6IP6 ARRB2 ASCL2 ATE1 ATP13A3 ATP1B1 ATP5MG ATP6V1A BAG5 BCKDK BCS1L BRD2 BRD4 BZW2 C1orf50 CADM1 CCDC86 CCL2 CD300A CDK5RAP2 CEACAM6 CEACAM8 CENPF CEP112 CEP135 CEP250 CEP350 CEP43 CEP68 CHMP2A CHPF CHPF2 CISD3 CIT CLCC1 CLIP4 CNTRL COL6A1 COLGALT1 COMT COQ8B CPQ CRTC3 CSDE1 CSNK2A2 CSNK2B CTSB CTSG CTSL CUL2 CWC27 CXCL1 CYB5B CYB5R3 DACT1 DCAF7 DCAKD DCTPP1 DDX10 DDX21 DEFA1 DEFA1B DEFA3 DEFA4 DISC1 DNAJC11 DNAJC19 DNMT1 DPH5 DPY19L1 ECSIT EDAR EDEM3 EIF4E2 EIF4H ELANE ELOB ELOC EMC1 ERC1 ERGIC1 ERLEC1 ERMP1 ERO1B ERP44 ETFA EXOSC2 EXOSC3 EXOSC5 EXOSC8 F2RL1 FAM162A FAM8A1 FAR2 FASTKD5 FBLN5 FBN1 FBN2 FBXL12 FGF9 FKBP10 FKBP15 FKBP7 FOXRED2 FTH1 FYCO1 G3BP1 G3BP2 GARRE1 GCC1 GCC2 GDF15 GFER GGCX GGH GHITM GIGYF2 GNB1 GNG5 GOLGA2 GOLGA3 GOLGA7 GOLGB1 GORASP1 GPAA1 GPX1 GRPEL1 GTF2F2 HDAC2 HEATR3 HECTD1 HELB HMOX1 HOOK1 HS2ST1 HSBP1 HYOU1 IDE IL17RA IL6 IMPDH2 INHBE INTS4 ITGB1 JAKMIP1 LARP1 LARP4B LARP7 LGALS1 LMAN2 LOX MAL MAN1C1 MAP7D1 MARK1 MARK2 MARK3 MAT2B MDN1 MED11 MEPCE MFGE8 MIB1 MIPOL1 MOGS MOV10 MPHOSPH10 MPO MRPS2 MRPS25 MRPS27 MRPS5 MS4A1 MTARC1 MTCH1 MYCBP2 NARS2 NAT14 NDFIP2 NDRG1 NDUFAF1 NDUFAF2 NDUFB9 NEK9 NEU1 NFKBID NGDN NGLY1 NHERF1 NIN NINL NLRP2 NLRX1 NOL10 NPAT NPC2 NPTX1 NSD2 NUP210 NUP214 NUP54 NUP58 NUP62 NUP88 NUP98 NUTF2 OS9 PABPC1 PABPC4 PAG1 PCNT PCSK6 PDE4DIP PIGO PIGS PITRM1 PKP2 PLAT PLD3 PLEKHA5 PLEKHF2 PLOD2 PMPCA PMPCB POFUT1 POGLUT2 POGLUT3 POLA2 POR PPIL3 PPT1 PRIM1 PRIM2 PRKACA PRKAR2A PRKAR2B PRRC2B PSMD8 PTBP2 PTGES2 PUSL1 PVR QSOX2 RAB10 RAB14 RAB18 RAB1A RAB2A RAB5C RAB7A RAB8A RAE1 RALA RAP1GDS1 RBM28 RBX1 RDX REEP5 REEP6 RETREG3 RHOA RIPK1 RNF41 RPL36 RRP9 RTN4 SAAL1 SBNO1 SCAP SCARB1 SCCPDH SDF2 SELENOS SEPSECS SIGMAR1 SIL1 SIRT5 SLAMF6 SLC25A21 SLC27A2 SLC30A6 SLC30A7 SLC30A9 SLC44A2 SLU7 SMOC1 SNIP1 SOCS2 SPART SRP19 SRP54 SRP72 STATH STC2 STOM STOML2 SUN2 TAPT1 TARS2 TBCA TBK1 TBKBP1 TCF12 TESC THTPA TIMM10 TIMM10B TIMM29 TIMM8B TIMM9 TLE1 TLE3 TLE5 TM2D3 TMED5 TMEM39B TMEM97 TMPRSS2 TOMM70 TOR1A TOR1AIP1 TRAF5 TRIM59 TRMT1 TSLIG3A TUBGCP2 TUBGCP3 TYSND1 UBAP2 UBAP2L UBXN8 UGGT2 UPF1 USP13 USP54 VENTX VPS11 VPS39 WASHC4 WFS1 YIF1A ZC3H18 ZC3H7A ZDHHC5 ZNF318 ZNF366 ZNF503 ZYG11B

Column: 13072_2021_428_MOESM1_ESM.xls-Supplementary_Table_2-Unnamed_6
Genes (293): AASS AATF ABCC1 ACAD9 ACADM ACSL3 ADAM17 AGPS AKAP8 AKAP8L ALG11 ALG5 ALG8 ANO6 AP2A2 AP2M1 AP3B1 ARF6 ARL6IP6 ASCL2 ATE1 ATP13A3 ATP1B1 ATP6V1A BAG5 BCKDK BCS1L BRD2 BRD4 BZW2 C1orf50 CCDC86 CCL2 CDK5RAP2 CEACAM6 CENPF CEP112 CEP135 CEP250 CEP350 CHMP2A CHPF CHPF2 CISD3 CIT CLIP4 CNTRL COL6A1 COMT CRTC3 CSDE1 CSNK2A2 CSNK2B CTSB CTSG CWC27 CXCL1 CYB5B CYB5R3 DCAF7 DCAKD DCTPP1 DDX10 DDX21 DEFA3 DNAJC11 DNAJC19 DPH5 DPY19L1 ECSIT EDEM3 EIF4E2 EIF4H ERC1 ERGIC1 ERLEC1 ERMP1 ETFA EXOSC2 EXOSC3 EXOSC5 EXOSC8 F2RL1 FAM162A FAR2 FASTKD5 FBLN5 FBXL12 FKBP15 FKBP7 FOXRED2 FYCO1 G3BP2 GARRE1 GCC1 GCC2 GDF15 GFER GGCX GGH GHITM GIGYF2 GNB1 GNG5 GOLGA2 GOLGA3 GOLGA7 GOLGB1 GPAA1 GPX1 GRPEL1 GTF2F2 HDAC2 HEATR3 HECTD1 HMOX1 HOOK1 HS2ST1 HSBP1 HYOU1 IDE IL17RA IMPDH2 INTS4 ITGB1 LARP1 LARP4B LARP7 LGALS1 LMAN2 LOX MAL MAN1C1 MAP7D1 MARK2 MARK3 MAT2B MEPCE MFGE8 MIB1 MIPOL1 MOGS MOV10 MPHOSPH10 MRPS2 MRPS25 MRPS27 MRPS5 MTCH1 MYCBP2 NARS2 NAT14 NDFIP2 NDUFAF1 NDUFAF2 NDUFB9 NEK9 NEU1 NGDN NGLY1 NHERF1 NIN NINL NLRP2 NLRX1 NPC2 NUP210 NUP214 NUP54 NUP62 NUP88 NUP98 NUTF2 OS9 PABPC1 PAG1 PCNT PCSK6 PDZD11 PIGO PIGS PITRM1 PKP2 PLAT PLD3 PLEKHA5 PLEKHF2 PLOD2 PMPCA PMPCB POLA2 POR PPIL3 PPT1 PRIM1 PRIM2 PRKACA PRKAR2A PRKAR2B PRRC2B PSMD8 PTBP2 PTGES2 PUSL1 PVR QSOX2 RAB10 RAB14 RAB18 RAB1A RAB2A RAB5C RAB7A RAB8A RAE1 RALA RAP1GDS1 RBM28 RBX1 RDX REEP5 REEP6 RHOA RIPK1 RNF41 RPL36 RRP9 RTN4 SAAL1 SBNO1 SCAP SCARB1 SCCPDH SDF2 SEPSECS SIGMAR1 SIL1 SLC27A2 SLC30A7 SLC30A9 SLC44A2 SLU7 SNIP1 SOCS2 SRP19 SRP54 SRP72 STOM STOML2 SUN2 TAPT1 TARS2 TBCA TBK1 TBKBP1 TCF12 TESC THTPA TIMM10 TIMM8B TIMM9 TLE1 TLE3 TM2D3 TMED5 TMEM39B TMEM97 TMPRSS2 TOR1A TOR1AIP1 TRIM59 TRMT1 TSLIG3A TUBGCP2 TUBGCP3 TYSND1 UBAP2 UBAP2L UBXN8 UGGT2 UPF1 USP13 USP54 VPS11 VPS39 WFS1 YIF1A ZC3H18 ZC3H7A ZDHHC5 ZNF318 ZNF503 ZYG11B

Column: 13072_2021_428_MOESM1_ESM.xls-Supplementary_Table_3-Table_S3
Genes (22): ACE2 ATP6AP1 CA5B DDX3X EIF1AX ERCC6L FUNDC1 GLA GRIPAP1 HS6ST2 NKRF PDZD11 POLA1 RBM41 RPS4X SMC1A TLR7 TLR8 UBA1 USP9X ZFX ZRSR2

Column: 13072_2021_428_MOESM1_ESM.xls-Supplementary_Table_3-Unnamed_6
Genes (19): ACE2 ATP6AP1 CA5B DDX3X EIF1AX FUNDC1 GLA GRIPAP1 HS6ST2 NKRF POLA1 RBM41 RPS4X SMC1A TLR7 UBA1 USP9X ZFX ZRSR2
